Source: Rummagene, which extracts columns of genes from supplementary tables. Genes are given as human symbols even where the study used another organism, and not in the table's order.

Genes (23): TLR2, CD86, MMP2, CD68, IL10, HSP90B1, FKBP1A, MRC2, GFAP, HSPA5, MMP9, ATF4, MRC1, SOD2, IL6, TNFRSF10B, IL18, DDIT3, NOS1, ATF3, DNAJC3, ERO1A, GPX1
Column: 12974_2017_838_MOESM1_ESM.xlsx-Primers-Gene
Caption: Trifast (Euroclone, Milano, Italy). One microgram of total RNA was reverse-transcribed, as previously described [**1**]  Table listing the oligonucleotides used. (XLSX 13 kb)

Paper: PMC5366125
